Paper: PMC1175991
Source: Rummagene, which extracts columns of genes from supplementary tables. Genes are given as human symbols even where the study used another organism, and not in the table's order.

Column: gb-2005-6-7-r60-S1.xls-Sequence_Identity-Unnamed_1; gb-2005-6-7-r60-S2.xls-Data-Unnamed_1
Caption: additional data are available with the online version of this paper. Additional data file **1**  Additional File 1Chimpanzee versus human sequence identity. Chimpanzee cDNA and EST sequences in GenBank were compared to human RefSeqs to provide a dataset comparable to the macaque-human results described herein. Due to the paucity of expressed chimpanzee sequence data in GenBank, the analysis could only be performed for 134 human-chimp pairs. Data for sequence identity between chimpanzee and human for these genes are noted in the table. Macaque-human identities are also reported for the same genes where available  Click here for file
Genes (93): ACP1 ACYP2 ANAPC11 ANXA5 ARPC5 ARPP19 ASZ1 ATOX1 ATP5F1E ATP5MG ATP5MJ B2M BBS4 BRK1 C19orf53 CCK CKS1B CKS2 COXFA4 CYCS CYSTM1 DBI DGUOK DLGAP5 DUS1L DYNLL1 DYNLRB1 DYNLT1 ELAC2 ERG28 FBXO7 FOXP2 FSCN1 GABARAP GFM1 GLO1 GNG2 GNS HIGD1A HLA-B HMGN2 HSBP1 HSP90AA1 HSPB2 IFI6 IFITM1 IP6K2 KLRC4 LAMTOR5 LSM3 LSM5 LYRM2 MATR3 MRPL33 MRPS11 MRPS21 NAP1L3 NDUFA5 NNAT NOP10 NPC2 OLFM1 PHPT1 PHYHIPL PRM2 RBX1 RNASE2 S100B SCOC SELENOK SELENOW SEPTIN7 SERPINA7 SF3B5 SNAP25 SNU13 SPAG11B SRP9 SRSF3 SS18L2 TMEM14B TMEM25 TMSB10 TSPYL1 TXNDC17 TXNL4B UGT8 UQCR10 UQCR11 UQCRB XRN2 ZNF566 ZNG1B

Column: gb-2005-6-7-r60.nxml--Gene
Caption: the three macaque species for a sample of 21 genes in this dataset (Table **5**)  Interspecies substitution ratesADH1BAFPALBAMBPANGPTL3APOA1APOA2APOC4APOEAPOHB2MEEF1A1FGAFGBFGGHPRRPL9SERPINC1TTRUBCUGT2B7
Genes (21): ADH1B AFP ALB AMBP ANGPTL3 APOA1 APOA2 APOC4 APOE APOH B2M EEF1A1 FGA FGB FGG HPR RPL9 SERPINC1 TTR UBC UGT2B7
